Paper: PMC12177465
Source: Rummagene, which extracts columns of genes from supplementary tables. Genes are given as human symbols even where the study used another organism, and not in the table's order.

Column: DataSheet1.docx-0-Supplementary_Table_S1_qPCR_primer_set
Genes (7): B2M GFAP OLIG2 MAP2 CSPG4 DCX PLP1

Column: DataSheet1.docx-1-Supplementary_Table_S2_IMC_Antibody_Panel
Genes (10): PTPRC FCGR1A CD163 CD38 CD74 CD68 ICAM1 CSF1R CXCR3 CD14
